Gene lists read by software from the paper's tables and supplementary files (Rummagene). Names were converted to human gene symbols, whatever the organism studied; row order is not kept.

Genes (7): LZTFL1, BDP1, CYP1B1, C6, MPL, NCF1, CYP21A2
Column: 0256-4947.2022.29.nxml--Gene
Caption: **Table 1**  The most prevalent pathogenic variations carried in the Saudi population, with the minor allele frequency obtained from Saudi Human Genome Project database (dbSNP) and the King Abdullah International Medical Research Center Genomic Database (KGD), and compared with the Genome Aggregation Database (gnomAD)MPLSpherocytosisSickle cell anemiaHemolytic anemia, G6PD deficientCYP21A2C6Aminoacylase 1 deficiencySitosterolemia 2NCF1BDP1CYP1B1LZTFL1

Paper: PMC8812157
